Paper: PMC11638062
Source: Rummagene, which extracts columns of genes from supplementary tables. Genes are given as human symbols even where the study used another organism, and not in the table's order.

Column: fonc-14-1437953.nxml-Table_1-Proteins
Genes (27): SIK2 FBXO16 CLDN3 FER MAP3K11 ZDHHC18 SUN2 CARM1 GPBAR1 PDK2 PKM EHMT2 MUC16 CUL3 PBK MAP2K1 COP1 FGFR3 STAT3 SIAH1 SMURF1 HMGB1 MGAT3 USP35 PRRT2 FBXO6 KAT7

Column: fonc-14-1437953.nxml-Table_2-Target_protein
Genes (10): COP1 EZH2 STAT3 PKM MAP2K1 MAPK8 LARS1 TRAF2 EHMT2 PTK2

Column: fonc-14-1437953.nxml-Table_3-Target
Genes (5): AKT1 AXL CHEK1 HDAC9 WEE1
